Paper: PMC7617869
Source: Rummagene, which extracts columns of genes from supplementary tables. Genes are given as human symbols even where the study used another organism, and not in the table's order.

Column: 41594_2025_1517_MOESM7_ESM.xlsx-Fig_6a-Gene; 41594_2025_1517_MOESM7_ESM.xlsx-Fig_6b-Gene; 41594_2025_1517_MOESM17_ESM.xlsx-Ext_9a-Gene; 41594_2025_1517_MOESM17_ESM.xlsx-Ext_9b-Gene
Genes (67): TICAM1 NMI JAK1 IFITM1 IFITM3 TLR7 ADAR STING1 IFNAR1 JAK2 TNFSF10 IFNAR2 IFIT1 IRF2 HLA-A IL15 CXCL10 CDKN1B PML IL10 STAT3 IFIT3 OAS1 CD86 HLA-E IFIT2 IFI16 TRAF3 TAP1 ISG20 GBP1 IRF7 IFI27 IRF5 OAS2 CCL2 TLR8 SOCS1 ISG15 IRF3 CCL5 MX1 MAL IFITM2 CD80 VEGFA IFI30 IL6 IRF9 PRKCZ TLR3 CASP1 RIGI TYK2 IFI6 BAG3 TIMP1 STAT2 STAT1 MYD88 MNDA BST2 HLA-G MX2 IRF1 IFIH1 SH2D1A

Column: 41594_2025_1517_MOESM7_ESM.xlsx-Fig_6e-Type_I_IFN_signalling_array_raw_data_-_analysis_of_34_ISGs_from_unstimulated_PBMCs_from_SSc_patients; 41594_2025_1517_MOESM17_ESM.xlsx-Ext_9c-gene; 41594_2025_1517_MOESM17_ESM.xlsx-Ext_9d-Type_I_IFN_signalling_array_raw_data_-_analysis_of_34_ISGs_from_unstimulated_PBMCs_from_SSc_patients
Genes (34): MX1 STAT3 ADAR IFIT1 STAT1 IFI16 OAS2 MYD88 NMI IFITM1 PML IRF9 ISG20 CXCL10 TAP1 ISG15 IFIH1 CD86 TNFSF10 IRF7 IFIT2 STAT2 IFITM2 MX2 CASP1 IFITM3 GBP1 IFIT3 BST2 RIGI IFI6 SOCS1 OAS1 IRF1

Column: 41594_2025_1517_MOESM16_ESM.xlsx-Ext_8k-Unnamed_0
Genes (5): IFITM1 IFIT1 IFIT2 ISG15 CXCL10
